Paper: PMC9135916
Gene lists read by software from the paper's tables and supplementary files (Rummagene). Names were converted to human gene symbols, whatever the organism studied; row order is not kept.

Column: 11357_2021_Article_477.nxml--Gene_symbol; 11357_2021_477_MOESM2_ESM.docx-1-Symbol
Caption: only for the rs3027178 variant located in the PER1 gene (nominal p value = 0.0**4**)  Results of logistic regression analysis of the selected SNPs, combining discovery and validation cohortsp valueLINGO4;RORCTMEM165;CLOCKMAPK14RORBOPN4PER1;AC129492.3PROKR2PPARA
Genes (5): MAPK14, OPN4, PPARA, PROKR2, RORB

Column: 11357_2021_477_MOESM3_ESM.xlsx-rare_variants_AD-gene
Caption: cases (N=174 subjects, 79 AD, 33 MCI and 62 CTRL). After filtering steps (Figure **s1**)  Supplementary file3 (XLSX 156 KB)
Genes (17): CLOCK, CRY2, HEBP1, MTNR1A, MTNR1B, NMS, NOCT, NR1D2, OPN3, PAX4, PER3, PRKAR2A, PRKAR2B, PROKR2, RORA, RORC, TIMELESS

Column: 11357_2021_477_MOESM3_ESM.xlsx-rare_variants_AD_MCI-gene
Caption: cases (N=174 subjects, 79 AD, 33 MCI and 62 CTRL). After filtering steps (Figure **s1**)  Supplementary file3 (XLSX 156 KB)
Genes (18): ALAS1, CLOCK, CRY2, CSNK1D, HEBP1, MTNR1B, NMS, NOCT, NR1D2, OPN3, PER3, PRKAR2A, PRKAR2B, PROKR2, RORA, RORC, SREBF1, TIMELESS

Column: 11357_2021_477_MOESM3_ESM.xlsx-rare_variants_CTRL-gene
Caption: cases (N=174 subjects, 79 AD, 33 MCI and 62 CTRL). After filtering steps (Figure **s1**)  Supplementary file3 (XLSX 156 KB)
Genes (14): BMAL2, CSNK2A2, DNAAF5, MTNR1B, NKX2-5, NMS, NR1D2, OPN3, OPN4, PER3, PRKAR2A, RORA, STAT5A, TIMELESS
